Paper: PMC7042229
Source: Rummagene, which extracts columns of genes from supplementary tables. Genes are given as human symbols even where the study used another organism, and not in the table's order.

Column: 41598_2020_Article_60336.nxml--miRNA
Caption: with a Spearman’s correlation coefficient rs < −0.7. The predicted targets displayed in Table **2**  Differential regulated miRNAs in 5/6 Nx + placebo/+telmisartan/+linagliptin compared to Sham + placebo rats and their corresponding target mRNAsmiR-532-5pVPS37AmiR-199a-5pANKRD13CARHGEF28ARHGEF5CAPRIN1EDNRBFADS6FZD4GOSR1HSPA9JKAMPMAGI2MCFD2NETO2NT5DC1PDE4DIPPPP1R2SCNN1GSDPRSLC45A3TBC1D14VEGFAmiR-199a-3pATP6V1ACOBLL1DBTKCNJ13MAP3K5NCOA4PDE8APTGR2PTPRURHOT1SDC2SEMA3ESLC33A1miR-142-3pATP2A2KCNJ10ME1PICALMSYPL1miR-29ADAMTS7BAK1BEAN1BMP1BTG2C1QTNF6CCNFCCSAPCD276COL11A1COL1A1COL1A2COL3A1COL4A1COL6A2DTX4DYNLT1FAM131BFBN1FCRLAHBEGFIL24ITGA11KLF4MAP6MMP2PDGFRBPIK3R1PLSCR3PMP22RAB31RGS16SPARCTGFB2TMEM229BTNFAIP3TNFRSF1AVASH1miR-203BCL11BBIRC5CCR1CKAP2CTSSEVI2BFGL2NFIL3NRG2NUMBLPCSK2PHLDA3POU2AF1PRC1PRKCBRELTSCELZC3H12D
Genes (96): MCFD2, GOSR1, TNFRSF1A, FAM131B, SPARC, CCNF, PHLDA3, COBLL1, PCSK2, DYNLT1, POU2AF1, COL3A1, EVI2B, NT5DC1, CCSAP, RGS16, VPS37A, COL4A1, JKAMP, PMP22, TNFAIP3, EDNRB, NCOA4, BIRC5, BMP1, PICALM, MMP2, BTG2, CTSS, ARHGEF5, KCNJ10, PDE8A, ZC3H12D, NUMBL, FCRLA, PLSCR3, TGFB2, ATP6V1A, ATP2A2, MAGI2, DTX4, FZD4, COL1A1, BEAN1, PDE4DIP, NFIL3, CAVIN2, PDGFRB, ME1, ADAMTS7, MAP3K5, RHOT1, CD276, CKAP2, PRKCB, HSPA9, SCNN1G, ANKRD13C, MAP6, KCNJ13, TBC1D14, PTGR2, COL11A1, VASH1, DBT, ITGA11, RELT, PIK3R1, VEGFA, KLF4, CAPRIN1, NETO2, IL24, HBEGF, PPP1R2, CCR1, SLC33A1, BAK1, C1QTNF6, PRC1, SCEL, SEMA3E, COL1A2, FGL2, TMEM229B, PTPRU, FBN1, BCL11B, SDC2, RAB31, ARHGEF28, SYPL1, NRG2, FADS6, COL6A2, SLC45A3
